Paper: PMC11633174
Gene lists read by software from the paper's tables and supplementary files (Rummagene). Names were converted to human gene symbols, whatever the organism studied; row order is not kept.

Column: KADI_A_2428938_SM1459.xlsx-Supplemental_Table_ST4-Supplemental_Table_ST4_Top_Proteins_Upregulated_in_Cold_ing-scWAT_ordered_by_logFC
Genes (12): MYL1 XRN2 ATP1A3 WDFY4 CKM ME2 IST1 NUDT7 PALLD SPINK1 UCP1 MYL11

Column: KADI_A_2428938_SM1459.xlsx-Supplemental_Table_ST5-Supplemental_Table_ST5_Top_Proteins_Downregulated_in_Cold_ing-scWAT_ordered_by_logFC
Genes (11): NPC2 COPS7A STAU1 SAA1 S100A9 FAU NUCB1 ATP1A3 PRPF4 SEPTIN8 S100A8
